Gene lists read by software from the paper's tables and supplementary files (Rummagene). Names were converted to human gene symbols, whatever the organism studied; row order is not kept.

Genes (9): ST6GAL1, CXCR2, TNFSF8, RSRC1, ATP6V1A, CD6, CCRL2, LRG1, CD7
Column: 1476-9255-8-29.nxml--Unnamed_1
Caption: A total of **1**  Gene expression and gene functionGeneLRG1CXCR2HSP70-2CCRL2RSRC1CD6CD7CD30LSIAT1ATP6V1AWD repeat domain

Paper: PMC3234179
